Source: Rummagene, which extracts columns of genes from supplementary tables. Genes are given as human symbols even where the study used another organism, and not in the table's order.

Genes (2337): AADAC AAK1 AATF ABCA1 ABCA6 ABCA7 ABCB1 ABCB11 ABCB6 ABCB7 ABCC2 ABCF1 ABHD2 ABI1 ABLIM1 ABLIM3 ABTB2 ACACA ACACB ACAP2 ACAT1 ACBD3 ACBD4 ACIN1 ACOX1 ACOX2 ACSL1 ACSL5 ACSS2 ADAM17 ADAM9 ADAMTSL4 ADAR ADCY9 ADD1 ADD3 ADGRG6 ADH5 ADH6 ADNP AFDN AFF4 AFTPH AGL AGMAT AGPS AGXT AHCTF1 AHDC1 AHNAK AJUBA AK1 AK2 AK3 AKAP1 AKAP10 AKAP11 AKAP13 AKAP17A AKAP8 AKAP9 AKR1C1 AKR1C2 AKR1C3 AKR1C4 AKR1D1 AKT1 AKT1S1 AKT2 ALAD ALDH1L1 ALDH2 ALDH4A1 ALDH5A1 ALDH7A1 ALDOB ALDOC ALG3 ALKBH5 ALPK3 ALS2 AMN AMOT AMOTL1 AMPD2 ANAPC1 ANAPC4 ANAPC7 ANKHD1-EIF4EBP3 ANKIB1 ANKLE2 ANKRD17 ANKRD26 ANKRD27 ANKRD50 ANKRD54 ANKRD62 ANKS1A ANKZF1 ANO1 ANO6 ANO8 ANP32B ANTXR2 ANXA13 ANXA6 AP1S1 AP2M1 AP3B1 AP3D1 APBA1 APBB1IP APBB2 APEH API5 APOA2 APOA4 APOA5 APOB APOE APOL1 APP APPL1 APTX AQP9 ARAF ARAP1 ARF6 ARFGAP2 ARFGAP3 ARFGEF1 ARFGEF2 ARFIP1 ARG1 ARHGAP1 ARHGAP12 ARHGAP17 ARHGAP21 ARHGAP29 ARHGAP35 ARHGAP39 ARHGAP5 ARHGEF1 ARHGEF10L ARHGEF11 ARHGEF12 ARHGEF16 ARHGEF2 ARHGEF26 ARHGEF28 ARHGEF37 ARHGEF5 ARHGEF6 ARHGEF7 ARID4A ARID4B ARK2N ARL6IP4 ARMC10 ARMCX3 ARMH3 ARNT ARPC1B ARRB1 ARVCF ASCC3 ASGR1 ASH2L ASMTL ASPDH ASPSCR1 ATAD1 ATAD2B ATF2 ATF7 ATF7IP ATG13 ATG14 ATG16L1 ATG2B ATG4B ATG9A ATN1 ATP11C ATP13A3 ATP1A1 ATP2A2 ATP2B1 ATP5F1C ATP5IF1 ATP5PF ATP6V0A2 ATRX ATXN1 ATXN1L ATXN2 ATXN2L AUTS2 AVEN BAD BAG2 BAG3 BAIAP2 BAIAP2L1 BAZ1B BBX BCAR1 BCAR3 BCAS3 BCKDHA BCKDK BCL2L11 BCL2L13 BCL3 BCL6 BCL9L BCLAF1 BEGAIN BET1L BHMT2 BICD2 BICRA BIN1 BIRC6 BKGD BLOC1S3 BLTP1 BLTP3A BMP2K BMPR2 BMS1 BNIP2 BNIP3 BOD1L1 BOK BOP1 BPTF BRAF BRAP BRD2 BRD3 BRD4 BRD7 BRD8 BRD9 BRDT BRF1 BRPF1 BRPF3 BRWD1 BSDC1 BTF3 BTF3L4 BUD13 BYSL C11orf52 C12orf43 C17orf75 C1QBP C1orf226 C1orf35 C1orf52 C2CD2 C2CD2L C9orf78 CAAP1 CACYBP CAD CADPS2 CALCOCO2 CALD1 CALU CAMK2B CAMK2D CAMK2G CAMKK2 CAMSAP1 CAMSAP2 CANX CAP1 CAPN15 CAPZA1 CAPZA2 CARHSP1 CARMIL1 CARS1 CASC3 CASK CASKIN2 CASP6 CASP7 CAST CAT CATIP CAV1 CAVIN1 CAVIN3 CBR1 CBS CBX1 CBX3 CC2D1A CCAR2 CCDC149 CCDC167 CCDC25 CCDC43 CCDC6 CCDC61 CCDC85C CCDC86 CCDC9 CCM2 CCNH CCNK CCNL1 CCNL2 CCNY CCNYL1 CCS CD276 CD2AP CD2BP2 CDC26 CDC37 CDC37L1 CDC40 CDC42BPB CDC42EP1 CDC42EP4 CDHR2 CDK10 CDK12 CDK14 CDKN1B CDKN2AIP CDS2 CDV3 CEBPB CEBPZ CECR2 CENPC CENPT CEP170 CEP170B CEP350 CEP43 CERS2 CERS4 CES1 CETN2 CETP CFAP410 CFDP1 CFL2 CGN CGNL1 CHAMP1 CHCHD3 CHD4 CHD8 CHERP CHMP2A CHMP2B CHMP3 CHMP7 CHORDC1 CHRAC1 CHTOP CIC CIZ1 CKAP4 CKAP5 CLASP1 CLASP2 CLASRP CLDN1 CLDN12 CLDN3 CLINT1 CLIP2 CLK1 CLK2 CLMN CLN3 CLN6 CLNS1A CLPX CLTC CLU CLUH CMBL CMPK1 CNDP2 CNKSR3 CNNM3 CNNM4 CNOT12 CNOT2 CNOT4 CNP CNPY2 COASY COBL COBLL1 COG1 COG3 COG4 COIL COL12A1 COL26A1 COMMD10 COMT COPA COPB2 COPG1 COX4I1 CPD CPEB2 CPEB4 CPNE3 CPPED1 CPS1 CPSF2 CPSF7 CRAMP1 CRELD1 CRIM1 CRIP2 CRK CRKL CRTC1 CRTC2 CRTC3 CRY2 CRYBG3 CRYZ CSNK1A1 CSNK1D CSNK2B CSTF2 CSTF2T CSTF3 CTDP1 CTNNA1 CTNNAL1 CTNNB1 CTNNBL1 CTNND1 CTPS1 CTPS2 CTR9 CTTN CTU2 CUL3 CUL4A CUL4B CUL5 CWC22 CWC27 CXADR CYB5A CYB5R1 CYB5R3 CYB5R5 CYP1A2 CYP3A5 CYP7A1 CYP8B1 DAB2IP DAG1 DAP DAPK2 DAXX DBI DBNL DBT DCAF1 DCAF10 DCAF11 DCAF5 DCAF8 DCP1B DCPS DCUN1D4 DCXR DDB2 DDI2 DDT DDX21 DDX23 DDX24 DDX27 DDX3X DDX41 DDX42 DDX46 DDX5 DDX51 DDX54 DDX55 DDX59 DDX60L DEK DENND1A DENND2B DENND4A DENND4C DENND5A DEPDC5 DEPTOR DFFA DGCR8 DHCR7 DHX29 DHX8 DIAPH1 DIDO1 DIP2B DIP2C DIS3L2 DKC1 DLC1 DLG1 DLG5 DLGAP4 DMAP1 DMD DMTN DMXL1 DMXL2 DNAJA1 DNAJA2 DNAJB2 DNAJB6 DNAJC1 DNAJC16 DNAJC17 DNAJC2 DNAJC5 DNAJC8 DNLZ DNM1L DNM2 DNM3 DNMBP DNPH1 DNTTIP1 DNTTIP2 DOCK1 DOCK11 DOCK4 DOCK5 DOCK7 DOCK8 DOCK9 DOT1L DPF2 DPH2 DPM1 DPYD DPYSL2 DSG2 DSN1 DST DTD1 DTNA DTNB DTNBP1 DTX3L DUSP10 DUSP16 DVL3 DYNC1H1 DYNC1I2 DYNC1LI1 DYNC1LI2 E4F1 EAF1 EAPP ECHDC2 ECHS1 ECM2 EDC3 EDC4 EEF1A1 EEF1B2 EEF1D EEF1G EEF2 EEF2K EEPD1 EFCAB14 EFHD2 EFR3A EGFR EGLN1 EHBP1 EHBP1L1 EHD2 EHHADH EI24 EIF2A EIF2B1 EIF2B5 EIF2S2 EIF3G EIF4B EIF4EBP1 EIF4EBP2 EIF4EBP3 EIF4ENIF1 EIF4G2 EIF4G3 EIF5 EIF5B EIF6 EIPR1 ELAC2 ELAVL1 ELF1 ELOA EMC1 EMD EML4 ENAH ENO1 ENSA ENTR1 EP400 EPB41 EPB41L2 EPB41L4B EPB41L5 EPHX1 EPN1 EPN2 EPPK1 EPS15 EPS15L1 EPS8 EPS8L2 ERBB2 ERBB3 ERBIN ERC1 ERGIC3 ERO1A ERO1B ERRFI1 ESD ESF1 ESPN ESRP2 ESYT2 ETFA ETFB ETNK2 EVA1A EVA1B EVI5 EVL EXOC1 EXOC2 EXOC3L4 EXOC4 EXOSC9 F11R F5 FABP1 FAF1 FAM110C FAM114A1 FAM114A2 FAM117A FAM117B FAM120A FAM13A FAM169A FAM174C FAM177A1 FAM234A FAM234B FAM50B FAM53C FAM76A FAM76B FAM91A1 FARP1 FARP2 FASN FAT1 FBL FBP1 FBXL20 FBXO10 FBXO41 FBXO42 FBXW5 FBXW9 FCHO2 FERMT2 FEZ2 FGA FGD4 FGFR4 FHIP1B FIP1L1 FIS1 FKBP15 FKBP3 FKBP4 FKBP5 FLCN FLII FLOT1 FLVCR2 FMNL2 FMO5 FNBP1 FNBP1L FNBP4 FNDC3A FNDC3B FNTA FNTB FOXA1 FOXA2 FOXK2 FOXO1 FOXO3 FOXP1 FOXP2 FRA10AC1 FRK FRMD4A FRMD4B FRMD8 FRS2 FTCD FTH1 FTSJ3 FUBP1 FUNDC1 FUNDC2 FXR2 FXYD1 FYB2 FYCO1 FYRD1 FYTTD1 FZR1 G3BP2 GAB1 GAK GAL GALNT11 GAPVD1 GAREM1 GAS2 GAS2L1 GATAD2A GATAD2B GATM GBF1 GCC2 GCDH GCFC2 GCH1 GCLC GDA GDAP1 GFPT1 GGNBP2 GIGYF1 GIGYF2 GIT1 GIT2 GJB1 GLCCI1 GLCE GLG1 GLRX GLUD1 GLUD2 GLYAT GLYCTK GNA14 GNB1 GNG12 GNPNAT1 GOLGA1 GOLGA3 GOLGA4 GOLGA5 GOLGB1 GOLIM4 GOLM2 GOLPH3 GOPC GORASP1 GORASP2 GOT2 GPATCH1 GPATCH4 GPATCH8 GPBP1L1 GPCPD1 GPHN GPI GPR39 GPRC5C GPS1 GRAMD1A GRAMD2B GRAMD4 GRB10 GRB14 GREM2 GRHPR GRIPAP1 GRK2 GSE1 GSTZ1 GTF2F1 GTF2F2 GTF2I GTF3C2 GTF3C3 GTF3C4 GTPBP1 GYG2 GYS2 H1-0 H1-10 H1-4 HAAO HABP4 HACD3 HACE1 HACL1 HADHA HAL HAO1 HAO2 HARS2 HCFC1 HDAC2 HDGF HDGFL2 HDHD3 HDLBP HEATR6 HECTD1 HECTD4 HECW2 HELT HELZ HEPACAM HERC1 HERC2 HEXIM2 HIBCH HIF1A HINT1 HIP1R HIRA HIRIP3 HLA-A HLCS HMBOX1 HMGA1 HMGCS1 HMGCS2 HMGN3 HMOX1 HNRNPA2B1 HNRNPC HNRNPH1 HNRNPH2 HNRNPLL HNRNPU HOOK1 HP1BP3 HPS5 HS1BP3 HS3ST3B1 HSD17B11 HSD17B13 HSD17B4 HSF1 HSP90AB1 HSPA4 HSPA4L HSPD1 HTATSF1 HTT HUWE1 HYCC2 HYOU1 IBTK ICE1 IDH2 IFI16 IFNAR2 IFT43 IFT54 IGF2R IGFBP1 IKBKG IL10RB IL32 IL6ST ILF3 ILRUN IMMT INF2 ING4 INPP5F INS-IGF2 INTS10 INTS12 INTS3 INTS8 IQCE IQGAP2 IQSEC1 IRF2BP1 IRF2BP2 IRF2BPL IRS1 IRS2 ISCA1 ISOC2 ITGA5 ITGAV ITIH2 ITPR2 ITPRID2 ITSN1 ITSN2 IWS1 JMJD1C JMY JPT1 JUND JUP KALRN KANK2 KANSL3 KARS1 KAT7 KAT8 KATNA1 KBTBD11 KDM1A KDM2A KDM4A KDM5A KHDC4 KHDRBS1 KHSRP KIAA1143 KIAA1217 KIAA1328 KIAA1671 KIF13A KIF13B KIF16B KIF1C KIF21A KIF2A KIF6 KIFAP3 KLC1 KLC4 KLF12 KLF13 KLF15 KLHDC7A KMT2A KMT2D KMT2E KNG1 KNOP1 KPNA3 KPNA4 KPNA5 KRAS KRI1 KRR1 KRT18 KSR1 KTN1 LARP1 LARP1B LARP4 LARP4B LARP7 LAS1L LASP1 LATS1 LATS2 LBR LDLRAP1 LEMD2 LEMD3 LEO1 LGALS4 LIG1 LIG3 LIMA1 LIMCH1 LIMD1 LIME1 LLGL2 LMAN1 LMBRD1 LMNA LMNB1 LMO7 LMTK2 LPIN2 LPIN3 LPP LPXN LRBA LRCH3 LRCH4 LRP1 LRPAP1 LRRC41 LRRC47 LRRC8A LRRFIP1 LRRFIP2 LRWD1 LSG1 LSM12 LSM14A LSR LUC7L LUZP1 LYAR LYN LYSMD1 LYSMD2 LZTS3 M6PR MACF1 MACO1 MACROH2A1 MAD1L1 MADD MAF1 MAFA MAGI1 MAK16 MAN1C1 MAN2A1 MAOB MAP1S MAP2 MAP2K1 MAP2K4 MAP3K1 MAP3K11 MAP3K2 MAP3K20 MAP3K21 MAP3K4 MAP3K5 MAP4 MAP4K2 MAP4K3 MAP4K5 MAP7 MAP7D3 MAPK1 MAPK14 MAPK1IP1L MAPK8 MAPKAP1 MAPKBP1 MAPRE2 MAPRE3 MAPT MARCKS MARCKSL1 MARF1 MARK3 MARVELD2 MAST2 MAST3 MAST4 MAT2B MAVS MAX MBD1 MBP MCCC2 MCFD2 MCM2 MCMBP MCRS1 MDC1 MECP2 MED1 MED14 MED19 MED25 MEF2A MEN1 MEPCE METAP2 METTL14 METTL3 MFAP1 MFF MFGE8 MFSD2A MFSD6 MGA MGMT MGRN1 MIA2 MIA3 MICAL3 MICALL1 MICALL2 MIER1 MIER3 MIGA1 MIGA2 MINDY1 MINDY3 MINK1 MKNK2 MLF2 MLIP MLLT1 MLX MLXIP MLXIPL MMAB MMACHC MME MMP15 MOCOS MON1A MON2 MORC2 MOSPD2 MOV10 MPDZ MPHOSPH10 MPHOSPH6 MPHOSPH8 MPHOSPH9 MPND MPP1 MPRIP MPST MPZL1 MRE11 MRGBP MRPL1 MRPS16 MRTFB MSANTD2 MSL3 MT1H MT1X MTA1 MTA2 MTCH2 MTCL1 MTDH MTFR1 MTFR1L MTHFD1 MTM1 MTMR10 MTMR12 MTMR3 MTMR6 MTOR MTRES1 MTRR MTSS2 MTUS1 MTX3 MVD MVP MXRA7 MYBBP1A MYH10 MYH14 MYH9 MYL6 MYLK MYO15B MYO18A MYO1C MYO1E MYO5A MYO9A MYRIP MYSM1 N4BP1 NAA10 NAA15 NAA30 NAA38 NAB2 NADK NAF1 NAGK NAGS NAP1L4 NAPA NAPG NAPRT NASP NAV2 NBAS NBEAL1 NBEAL2 NCBP1 NCBP3 NCK1 NCKAP5 NCOA1 NCOA2 NCOR1 NCOR2 NDEL1 NDRG2 NDRG3 NDUFB7 NECAP2 NECTIN1 NEDD4 NEDD4L NEIL1 NEK1 NEK4 NEK9 NELFB NEMF NEO1 NF1 NF2 NFATC2 NFATC2IP NFIA NFIB NFIC NFIX NFKB2 NFRKB NFX1 NFYA NGDN NGEF NGRN NHERF1 NHERF2 NHSL1 NHSL3 NIPBL NIPSNAP1 NKAP NMD3 NMNAT1 NMT2 NOB1 NOC2L NOL3 NOL9 NOLC1 NOM1 NONO NOP2 NOP56 NOP58 NOPCHAP1 NOS1AP NOTCH2 NPC1L1 NPM1 NR2C2 NR2F6 NR3C1 NRBF2 NRBP1 NRBP2 NRDC NRIP1 NSD3 NSF NSFL1C NSRP1 NSUN2 NUCB1 NUCB2 NUCKS1 NUCLEOLIN NUDT7 NUDT9 NUFIP1 NUFIP2 NUMB NUP153 NUP160 NUP188 NUP214 NUP88 NUP98 OCIAD1 OCLN OGA OGDHL OGFR OPTN OR10J5 OSBP OSBPL11 OSBPL1A OSTF1 OSTM1 OTUD4 OTUD5 OTUD7B OXR1 OXSR1 P4HB PA2G4 PABIR1 PABPN1 PACS1 PACSIN2 PACSIN3 PAG1 PAGE4 PAGR1 PAH PAK1 PAK2 PAK4 PALLD PALM3 PALMD PANK2 PANX1 PAPOLA PAPPA PAPSS2 PARD3 PARD6B PARG PARN PARP10 PARP4 PARVA PATE2 PATJ PATL1 PAXBP1 PAXX PBDC1 PBXIP1 PCBP1 PCBP2 PCDH1 PCF11 PCGF6 PCK2 PCM1 PCNP PCNT PCSK9 PCYT1A PDAP1 PDCD4 PDCD5 PDCL PDE8A PDIA6 PDLIM2 PDLIM5 PDS5A PDS5B PDXDC1 PDZD8 PDZK1 PEA15 PEAK1 PECR PELP1 PER1 PEX1 PEX11B PEX11G PEX14 PEX19 PEX3 PFDN4 PFKFB3 PFKL PGAM1 PGD PGLS PGM1 PGM2 PGM2L1 PGM3 PGRMC1 PGRMC2 PHACTR4 PHB2 PHC3 PHF14 PHF2 PHF3 PHF6 PHF8 PHIP PHKA1 PHKA2 PHKB PHLDB3 PHYHD1 PI4K2A PI4KB PIAS1 PIEZO1 PIGB PIGT PIK3AP1 PIK3C2A PIK3C3 PIK3R1 PIKFYVE PIP4K2B PIP4K2C PITPNM1 PJA1 PKLR PKN1 PKN2 PKP2 PKP4 PLCD3 PLCL2 PLEC PLEKHA1 PLEKHA3 PLEKHA4 PLEKHA5 PLEKHA6 PLEKHA7 PLEKHF1 PLEKHF2 PLEKHG2 PLEKHG3 PLEKHM2 PLEKHO2 PLIN5 PLK1 PLPBP PLPP6 PLS3 PML PMPCB PNKP PNN PNPLA6 PNPLA7 POGZ POLE4 POLR1F POLR2A POLR3C POM121 POMGNT1 POP5 POU2F1 PPA2 PPFIA1 PPFIBP1 PPFIBP2 PPHLN1 PPIG PPIL4 PPIP5K1 PPIP5K2 PPL PPM1G PPM1H PPME1 PPP1R10 PPP1R12A PPP1R12B PPP1R13L PPP1R15B PPP1R1A PPP1R2 PPP1R3C PPP1R7 PPP2R5C PPP2R5D PPP6R1 PRAG1 PRCC PRIMPOL PRKAA1 PRKAB1 PRKAB2 PRKACA PRKACB PRKAG2 PRKAR1B PRKAR2A PRKAR2B PRKCA PRKCD PRKCE PRKD2 PRKRA PRMT3 PROSER2 PROX1 PRP4K PRPF3 PRPF31 PRPF38A PRPF38B PRPF40A PRPSAP1 PRPSAP2 PRR12 PRRC2A PRRC2B PRRC2C PSD3 PSD4 PSEN1 PSIP1 PSMA3 PSMB10 PSMC4 PSMD1 PSMD3 PSMD4 PSMF1 PSMG1 PTDSS1 PTGES3 PTK2B PTMS PTPN11 PTPN12 PTPN2 PTPN21 PTPN3 PTPRA PTPRC PTPRU PTS PUM1 PUM2 PURA PURB PUS1 PUS10 PVR PWP1 PWWP2A PXN PYGL PYGO2 QRICH1 QSOX2 R3HCC1 R3HDM2 RAB11FIP1 RAB11FIP2 RAB12 RAB14 RAB17 RAB23 RAB3GAP1 RAB5B RAB8A RABEP1 RABEP2 RABGAP1 RABGEF1 RABL6 RAD23A RAD23B RAD50 RAD9A RAF1 RAI14 RALBP1 RALGAPA1 RALGAPA2 RALGAPB RALGPS2 RALY RAMAC RANBP10 RANBP2 RANBP3 RAPGEF1 RAPGEF6 RAPH1 RASEF RAVER1 RB1 RB1CC1 RBBP5 RBBP6 RBL2 RBM12B RBM14 RBM15 RBM15B RBM17 RBM20 RBM25 RBM27 RBM33 RBM34 RBM4 RBM5 RBM6 RBMS3 RBMX2 RBMXL1 RBP5 RC3H1 RCC1 RCOR1 RDH16 REEP3 REEP4 REPS1 REPS2 RER1 RERE REST RETREG1 RETREG2 RETREG3 RETSAT RFC1 RFFL RFTN1 RFX1 RGS14 RHBDD1 RHOC RHOD RIC1 RIC8A RIC8B RICTOR RIDA RIF1 RIN2 RING1 RIOK1 RIOK2 RIPK1 RLF RNF113A RNF130 RNF139 RNF14 RNF141 RNF20 RNF213 RNF4 RNH1 RNPC3 ROBO2 ROCK1 RPGR RPL13 RPL18A RPL19 RPL22L1 RPL5 RPLP1 RPLP2 RPP30 RPRD1B RPRD2 RPS17 RPS18 RPS27 RPS29 RPS3 RPS3A RPS6 RPS6KA1 RPS6KA3 RPS6KC1 RPS8 RPTOR RPUSD2 RRAD RRAGC RRAS2 RRBP1 RREB1 RRN3 RRP12 RRP1B RRP36 RRP8 RSBN1 RSBN1L RSF1 RSL1D1 RSRC2 RTKN RTN1 RTN3 RTN4 RUSC2 RXYLT1 S100A16 SACK1F SACK1G SACK1H SACS SAFB SAFB2 SAMD15 SAMD4B SAMD9L SAP30 SAP30BP SAP30L SART1 SART3 SASH1 SAV1 SAXO6 SBNO1 SCAF8 SCAMP2 SCAMP3 SCAP SCCPDH SCD SCFD1 SCML2 SCNM1 SCP2 SCRIB SCRN2 SCYL1 SCYL2 SCYL3 SDAD1 SDC1 SDCBP SDCBP2 SDCCAG8 SDE2 SDF4 SEC14L2 SEC16A SEC16B SEC22B SEC23IP SEC24B SEC31A SEC61B SENP7 SEPHS2 SEPSECS SERBP1 SERF2 SERINC1 SET SETD1A SETD1B SETD2 SETD7 SETX SF1 SF3A1 SF3B1 SFSWAP SGPP1 SGTA SH2B3 SH2D4A SH3BP2 SH3BP4 SH3BP5L SH3D19 SH3KBP1 SH3PXD2B SHANK3 SHB SHC1 SHC2 SHROOM1 SHROOM2 SHROOM3 SHTN1 SIDT2 SIN3A SIPA1L1 SIPA1L3 SIRT1 SIRT2 SIRT3 SIRT6 SLC12A4 SLC12A6 SLC12A7 SLC15A4 SLC16A1 SLC16A2 SLC17A5 SLC17A7 SLC19A3 SLC1A1 SLC20A2 SLC22A13 SLC23A1 SLC23A2 SLC25A40 SLC25A46 SLC25A5 SLC26A1 SLC27A2 SLC28A1 SLC30A1 SLC35A5 SLC35B2 SLC35E1 SLC38A10 SLC38A3 SLC38A4 SLC39A11 SLC39A14 SLC39A7 SLC43A1 SLC43A2 SLC47A1 SLC4A1AP SLC4A2 SLC4A4 SLC51B SLC66A2 SLC7A6OS SLC9A7 SLC9A8 SLCO1B1 SLCO2B1 SLK SLTM SLU7 SMAP2 SMARCA2 SMARCA4 SMARCA5 SMARCAD1 SMARCC1 SMARCC2 SMC1A SMC3 SMC4 SMCR8 SMIM1 SNAP23 SNAPIN SND1 SNIP1 SNRK SNRNP200 SNTB1 SNTB2 SNW1 SNX12 SNX17 SNX2 SNX25 SNX29 SNX3 SNX33 SNX5 SON SORBS1 SORBS2 SORBS3 SORT1 SOWAHB SOWAHC SOX13 SOX5 SP1 SP100 SP110 SP3 SPAG1 SPAG7 SPAG9 SPAST SPATA18 SPEN SPHK2 SPIRE1 SPP2 SPR SPRED1 SPTAN1 SPTB SPTBN1 SPTBN2 SQSTM1 SRC SRCAP SRCIN1 SRF SRFBP1 SRGAP2 SRPK1 SRPK2 SRRM1 SRRM2 SRRT SRSF1 SRSF10 SRSF7 SRSF9 SSB SSH1 SSH3 SSR3 SSRP1 SSX2IP STAP2 STARD10 STARD13 STARD3NL STARD8 STAT1 STAT3 STAU1 STBD1 STEAP3 STIM1 STIM2 STK10 STK11 STK11IP STK3 STMN1 STOM STRAP STRIP1 STRN STRN3 STRN4 STT3B STUB1 STX12 STX4 STX6 STX7 SUDS3 SULF2 SULT2A1 SUMO1 SUPT5H SUPT6H SUPT7L SUPV3L1 SURF2 SURF6 SVIL SYAP1 SYBU SYMPK SYNJ1 SYNPO SYTL4 SYVN1 SZRD1 SZT2 TACC2 TAF1 TAF12 TAF15 TAF2 TAF3 TAGLN2 TALDO1 TANK TAOK3 TAT TBC1D1 TBC1D10A TBC1D10B TBC1D15 TBC1D17 TBC1D2 TBC1D21 TBC1D22A TBC1D23 TBC1D24 TBC1D4 TBC1D5 TBC1D8B TBC1D9B TBX3 TCEA1 TCEA3 TCEAL3 TCEAL4 TCF20 TCOF1 TCP1 TCTN1 TDRD3 TDRP TECR TELO2 TEP1 TERF2IP TEX10 TEX2 TFAM TFE3 TFEB TFIP11 TFPT TFRC TGFBI TGOLN2 TGS1 THAP12 THOC1 THOC2 THOP1 THRAP3 THUMPD3 TIMM8A TJAP1 TJP1 TJP2 TJP3 TLE1 TLE3 TLE4 TLK1 TLN1 TLN2 TMCC3 TMEM115 TMEM184C TMEM192 TMEM230 TMEM238 TMEM45B TMEM63A TMEM87A TMEM87B TMEM94 TMF1 TMPO TMSB4X TMT1A TMX2 TMX4 TNFAIP1 TNIK TNK1 TNRC6B TNS1 TNS3 TOE1 TOM1 TOM1L1 TOMM20 TOMM70 TOP1 TOP2B TOR1AIP1 TOX4 TP53BP1 TP53INP1 TP53RK TPD52 TPD52L1 TPM1 TPMT TPR TPRN TRAF7 TRAFD1 TRAM1 TRAPPC10 TRIM2 TRIM22 TRIM24 TRIM25 TRIM28 TRIM3 TRIM33 TRIM56 TRIP10 TRIP11 TRIP12 TRMT1 TRMT10C TRMT2A TRPM7 TRRAP TSC2 TSC22D4 TSFM TSPYL5 TST TTC1 TTC33 TTC39B TTC7A TTC7B TUBA1C TUBGCP3 TUSC2 TUT4 TUT7 TWF1 TXLNA TXLNG TXNDC9 TYW3 U2AF2 U2SURP UBA2 UBA5 UBAP2 UBAP2L UBE2E3 UBE2J1 UBE4B UBL7 UBN1 UBR1 UBR4 UBTD1 UBTF UBXN6 UBXN7 UCHL3 UCK1 UFL1 UGDH UGP2 ULK1 UNC45A UNC79 UNC93B1 UPB1 UPF1 UPF3B UQCRC1 UQCRH URGCP USO1 USP10 USP14 USP15 USP16 USP20 USP24 USP28 USP33 USP34 USP39 USP40 USP42 USP43 USP47 USP6NL USP7 USP8 USP9X UTP14A UTP18 UTP20 UTP3 UTRN UVRAG VAMP4 VAPB VCPIP1 VDAC1 VDAC2 VDAC3 VGLL4 VIRMA VPS13B VPS13D VPS35 VPS4A VPS4B VPS51 VRK3 VTN WAC WAPL WASHC2C WASL WBP11 WBP4 WDFY3 WDR11 WDR24 WDR26 WDR3 WDR33 WDR4 WDR44 WDR48 WDR55 WDR59 WDR70 WDR77 WDTC1 WEE1 WFS1 WIPF3 WIPI2 WIZ WNK1 WNK3 WRAP53 WRNIP1 WWC1 WWC2 WWC3 WWP2 WWTR1 XPC XPO4 XPO6 XPR1 XRCC1 XRCC4 XRCC6 XRN2 XYLB YAF2 YAP1 YBX1 YEATS2 YJU2B YOD1 YRDC YTHDC1 YTHDC2 YTHDF2 YWHAQ YWHAZ YY1 ZBTB20 ZBTB21 ZBTB3 ZBTB38 ZBTB5 ZBTB7A ZC3H11A ZC3H12C ZC3H13 ZC3H14 ZC3H15 ZC3H18 ZC3H4 ZC3H7A ZC3H7B ZC3H8 ZC3HAV1 ZCCHC8 ZCRB1 ZDHHC14 ZDHHC5 ZFP36L1 ZFP36L2 ZFR ZFX ZFYVE19 ZFYVE26 ZFYVE28 ZHX2 ZHX3 ZKSCAN1 ZMYM4 ZMYND8 ZNF148 ZNF316 ZNF318 ZNF326 ZNF394 ZNF395 ZNF408 ZNF423 ZNF513 ZNF592 ZNF609 ZNF638 ZNF639 ZNF687 ZNF691 ZNF740 ZNF784 ZNF787 ZNF800 ZNF830 ZNHIT6 ZNRF2 ZRANB2 ZRSR2 ZYX ZZEF1
Column: Table_2.XLSX-Phosphosites-Unnamed_2

Paper: PMC11150682
